Gene lists read by software from the paper's tables and supplementary files (Rummagene). Names were converted to human gene symbols, whatever the organism studied; row order is not kept.

Genes (8): RBM15B, METTL16, WTAP, VIRMA, METTL3, ZC3H13, RBM15, METTL14
Column: fonc-12-868415.nxml--Regulator
Caption: a prognostic model via multivariate COX stepwise regression as follows ( Figure 3C and **Table 3**)  List of the model genesDEKCMIPOGFOD1EIF4A3CD244C1RLCENPNCD81ITPKC

Genes (8): YTHDF3, LRPPRC, FMR1, YTHDF2, YTHDC2, HNRNPC, YTHDC1, YTHDF1
Column: fonc-12-868415.nxml--Regulator_1
Caption: a prognostic model via multivariate COX stepwise regression as follows ( Figure 3C and **Table 3**)  List of the model genesDEKCMIPOGFOD1EIF4A3CD244C1RLCENPNCD81ITPKC

Genes (7): FTO, IGFBP2, ALKBH5, IGFBP3, IGFBP1, RBMX, HNRNPA2B1
Column: fonc-12-868415.nxml--Regulator_2
Caption: a prognostic model via multivariate COX stepwise regression as follows ( Figure 3C and **Table 3**)  List of the model genesDEKCMIPOGFOD1EIF4A3CD244C1RLCENPNCD81ITPKC

Genes (9): CD81, DEK, OGFOD1, ITPKC, C1RL, CMIP, CENPN, CD244, EIF4A3
Column: fonc-12-868415.nxml--id
Caption: a prognostic model via multivariate COX stepwise regression as follows ( Figure 3C and **Table 3**)  List of the model genesDEKCMIPOGFOD1EIF4A3CD244C1RLCENPNCD81ITPKC

Paper: PMC9348864
